Paper: PMC1950164
Gene lists read by software from the paper's tables and supplementary files (Rummagene). Names were converted to human gene symbols, whatever the organism studied; row order is not kept.

Column: pgen.0030135.st014.xls-Sheet1-Supplementary_Table_14_Gene_set_from_human_laser_capture_microscopy_LCM_striatal_mRNA_study_reference_29
Caption: in that study, all with decreased expression, yielded a set of 38 mouse genes (**Table S14**)  LCM-Derived Gene Set(22 KB XLS)  Click here for additional data file
Genes (35): CNR1 LPL GUCY1B1 ARMCX2 LRRN1 GABRA4 GLRB FAM3C GPR88 ARPP19 PRKCB PDP1 CALB1 PCMT1 DIRAS2 KCNAB1 ROCK2 EML1 NEFL CDS1 NBEA HINT1 PCDH7 FGF13 ATP5F1C LDHA PPP3CA GPR6 PGK1 SERPINI1 IVNS1ABP NDUFB2 SLIRP SLC35D3 DKK3
